Paper: PMC5854729
Source: Rummagene, which extracts columns of genes from supplementary tables. Genes are given as human symbols even where the study used another organism, and not in the table's order.

Column: 424_2017_Article_2096.nxml--Protein_NCBI_mRNA_accession_number
Genes (10): FAS, H6PD, HPRT1, LDHA, LIPE, LPL, PCK2, SLC2A1, SLC2A4, TFAM
